Paper: PMC11332207
Gene lists read by software from the paper's tables and supplementary files (Rummagene). Names were converted to human gene symbols, whatever the organism studied; row order is not kept.

Column: mmc4.xlsx-Sheet1-Table_S4_Macrophage_inflammatory_signatures
Genes (53): GADD45G, IRF1, PSMB9, CCR7, PSMA2, SLC31A2, IGFBP4, IL6, OAS2, IL12B, CCL5, IL2RA, BIRC3, PFKP, INHBA, IL7R, HESX1, APOL2, PTX3, HSD11B1, ATF3, SLCO5A1, APOL1, FAS, TNF, APOL3, OASL, BCL2A1, IRF7, AK3, CXCL9, CHI3L2, PSME2, SLC2A6, CCL20, IL15RA, PFKFB3, TNFSF10, CXCL10, SLC7A5, IDO1, VCAN, PDGFA, NAMPT, APOL6, CXCL11, EDN1, XAF1, IL15, CCL15, SPHK1, CCL19, PLA1A

Column: mmc4.xlsx-Sheet1-Unnamed_1
Genes (41): FN1, CXCR4, GAS7, SLC4A7, HS3ST2, CA2, SLC38A6, MAF, HRH1, CD302, IGF1, MRC1, CCL23, HEXB, LTA4H, P2RY14, FGL2, TGFBR2, LPAR6, LIPA, ALOX15, ADK, MS4A6A, MS4A4A, EGR2, P2RY13, SLCO2B1, TPST2, CHN2, HNMT, CD36, SELENOP, CERK, CTSC, MSR1, TGFBI, CCL13, HS3ST1, CLEC7A, CCL18, TLR5

Column: mmc5.xlsx-Sheet1-Table_S5_Gene_modules_of_NK_cells
Genes (129): CD247, CTNNBIP1, CD3E, PPP1R18, TESC, ENO1, PRR13, KLRC1, MFNG, TPI1, TMEM123, FGR, JPT1, CAMK1, ADAM8, PSMB3, MIF, ACTG1, TNFRSF18, COX7A2, PKM, COX6C, MYL12A, KIR2DL3, RAC2, FCER1G, SERPINB1, ARG2, IL2RB, GZMA, CD52, PFN1, COXFA4L3, ATP5F1E, SOCS1, ATP5MC2, FKBP1A, B4GALNT1, CLIC1, PPDPF, EPAS1, SELENOH, CORO1A, ARPC5, TAGLN2, CD59, CFL1, CD63, UBASH3B, KIR2DL1, PCLAF, LGALS1, ARHGEF1, ARPC2, RAMP1, CHST2, CDKN1A, PYCARD, CCND2, ATP5MC3, ATP5MK, SAT1, ACY3, CKLF, SLC12A8, GAPDH, UQCRQ, SPINK2, NDUFB2, STMN1, COL15A1, STAT3, TBC1D10C, GZMH, ARHGDIB, ATP5MG, PRF1, BAX, PLPP1, SPTSSB, NKG7, H2AZ1, PTPN6, CD82, TPM4, GNA15, BCL2L11, MICOS10, ACTB, COTL1, TUBA1B, CLPTM1, SYNGR2, UBE2F, SYNGR1, IGFBP7, GZMK, CD9, ATP5MF, RGS1, IDH2, ATP5MJ, CSF1, PPIA, TYROBP, LITAF, NDUFB1, EVL, ATP5PF, MYL6, GNLY, GSTP1, ANXA2, CAPG, POLR2L, NDUFAF8, TMSB4X, ARPC1B, HOPX, CYP26A1, WDR1, HPCAL1, IL32, CTSW, ENTPD1, MYL12B, ARHGAP45, HCST, HAVCR2

Column: mmc5.xlsx-Sheet1-Unnamed_1
Genes (90): XCL2, IL32, GZMM, KRT86, IFI6, SLC16A3, PLAAT4, MAP3K8, CD7, EIF3G, EIF3B, FCER1G, AGTRAP, BST2, COX6A2, IFITM3, HLA-E, NDUFC2, S100A6, KLRC1, CCL4, LY6E, SARAF, TMEM147, BGLAP, TNFRSF4, ITGB2, TESC, CLIC1, KRT81, XCL1, ZFP36L2, NFKBIA, S100A4, DUSP1, ATP5F1E, SYNGR1, REL, HES6, APOC2, APOBEC3G, RPS26, CSTB, IFITM2, BAX, HCST, FAM177A1, EMP3, ZFP36, HLA-B, MYL12A, KIR2DL4, CAPG, COTL1, HLA-A, EIF1, S100A11, HLA-C, C1orf162, FXYD5, SNRNP25, LSP1, NME2, CD9, PFN1, TMIGD2, CD63, GZMB, CTSW, CDHR1, CTSD, CTSA, FOS, GSN, PAXX, CCL3, B2M, TNFRSF18, IFITM1, NKG7, ACTB, IFRD1, TYROBP, ANXA1, CLIC3, TUBA4A, IDH2, EEF1G, HOPX, CD2

Column: mmc5.xlsx-Sheet1-Unnamed_2
Genes (120): PRR11, H2AC14, CENPE, TK1, DUT, CLSPN, FEN1, ASF1B, H4C3, TPX2, MXD3, TUBA1B, FBXO5, CDT1, KIF20B, KIF15, FANCI, FAM111B, CDC20, ARL6IP1, DNAJC9, CDKN2D, H2AC13, NUF2, NCAPH, PCNA, SPC24, TUBB, HMGB1, ESCO2, UBE2C, KIF4A, TOP2A, H2AC12, PCLAF, H2AZ1, SPC25, AURKB, RACGAP1, MCM7, CDC25B, TMEM106C, CDKN3, CCDC34, PTTG1, SMC4, TMPO, DLGAP5, MKI67, CDCA2, ORC6, NDC80, UBE2T, HMGB2, CKAP2L, HJURP, DYNC2I2, MND1, H1-3, KIF14, CDCA8, RRM2, DHFR, KIF11, E2F8, ASPM, CEP55, GINS2, CCNB2, PTMA, MYBL2, PLK1, CENPA, DEPDC1, CDCA5, KIF2C, HMGN2, CENPF, RRM1, FAM111A, CENPW, H1-2, SLX1B, RAD51AP1, CENPM, CENPH, KPNA2, ECT2, NEK2, H2AC20, CENPU, TUBA1C, CDK1, ARHGAP11B, BIRC5, KIF23, PBK, TYMS, ZWINT, KNSTRN, STMN1, H2AC18, CCNB1, GTSE1, AURKA, TROAP, NCAPG, H1-4, CCNA2, GGH, H1-5, SAP30, CDC45, SHCBP1, HMMR, PRC1, NUSAP1, CKS1B, CDCA3, MAD2L1

Column: mmc5.xlsx-Sheet1-Unnamed_3
Genes (127): HNRNPA1, PA2G4, CD63, H2AZ2, WDR1, NHP2, ARHGDIB, LDHA, CCT5, RANBP1, IMPDH2, STMN1, IGFBP7, ARPC5, PTP4A1, IGFBP2, BIRC5, RPLP0, SERPINB1, C1QBP, TXN, CCT6A, SNRPD1, LGALS1, MCM7, EIF5A, NDUFB2, MCM3, ATP5MC3, RAC2, TMEM238, CCT2, ARPC2, PAICS, RPS2, CNN2, ACTG1, GZMA, EIF3CL, APOBEC3G, MYL6, PTMS, PPP1R14B, CALM3, CCT8, COTL1, CALM1, CHCHD2, PPA1, EIF4A1, GAPDH, NDUFAB1, CD81, CORO1A, SERBP1, VDAC1, VIM, CLIC1, COX8A, PSME2, RPL5, RNASEH2A, ATP5MC1, SNRPB, MYL12B, SOCS1, CLTA, NUCB2, GINS2, ALDOA, DCTPP1, COX5A, PPIB, ITM2A, NPM1, NME1, TMSB4X, S100A4, PPIA, CDK4, ARPC3, ARPC4, CAPZB, TKT, SLC25A5, SNRPE, TESC, NUCLEOLIN, SLX1B, ACTB, MCM5, MZT2B, EFHD2, ARPC1B, CAP1, LDHB, PSMA7, COX6C, HNRNPA2B1, DDX21, RAN, CHTF8, PKM, MKKS, SLX1A, ENO1, HMGN2, HNRNPA1L2, SDF2L1, NME2, GSTM1, TPI1, GSTP1, CFL1, CAPG, MRPL12, EEF1B2, PTMA, PPP1CA, DBI, PFN1, FABP5, S100A11, MIF, RPLP1, ANXA2, PSMB3

Column: mmc5.xlsx-Sheet1-Unnamed_4
Genes (82): RPL37A, RPL41, RPS18, RPL36A, RPS21, RPLP2, RPL26, IDS, RPL18, ANKRD28, RPL23, RPS28, DYNLL1, FTL, RPL21, RPS10, RGCC, FAM107B, TLE4, RPS15, RPS27, LMNA, RPL38, RPL31, RPS5, KRT18, AOC1, RPL32, SARAF, RPS26, MPZL3, RPS2, EEF1G, RPL13A, PRG2, RPL37, RPL27A, RPL27, FN1, RPL7, RPL13, RPS11, RPS17, RPS25, RPLP1, RPS12, RPL34, RPS29, PPP1CB, RPL15, RPL8, RPL4, RPL12, CCL21, RPS20, MYADM, ARL4C, S100A10, TIMP3, RPSA, RPL23A, RPL39, RPL17, CRIP1, SBDS, YBX1, RPL5, VIM, RPS15A, H2AZ1, RPS9, TIMP1, FTH1, RPL18A, RPL35A, ODC1, RPL36, CD44, RPS4X, RPLP0, MAP1LC3B, RPL28

Column: mmc5.xlsx-Sheet1-Unnamed_5
Genes (49): TIGIT, TXNIP, MAPK1, TAGAP, LCK, DHRS3, DUSP1, ITGB2, BTG1, CLEC2B, KLRB1, CXCR4, JUNB, CYBA, GYPC, GLIPR1, CD48, APBB1IP, SLAMF7, LAT2, ISG20, GZMK, STK17A, CCL5, AOAH, CD160, DUSP2, SH2D1A, LTB, ZBTB16, LYST, LBH, CLIC3, GZMM, ITM2C, MYL12A, ALOX5AP, CD83, PLAC8, KLRF1, CLDND1, APOBEC3G, PREX1, CD247, LIMD2, GNG2, C1orf21, CD74, CD69

Column: mmc5.xlsx-Sheet1-Unnamed_6
Genes (136): NUCLEOLIN, LGALS3, MAFF, IRF1, GOLGB1, MDK, IFRD1, FUS, H2AC18, GNPTAB, GOLGA8B, TIMP1, NCAM1, RPL8, REL, PDLIM1, BHLHE40, ACTA2, RBP1, IER2, EGR1, ATRX, EIF4A2, IGFBP2, STK4, S100A6, BOD1L1, PTMS, RPS4X, ACTN4, FBLN1, DUSP1, TIMP3, AKNA, KMT2A, EIF3CL, JUN, NFKBIA, NR2F2, UBC, TXNIP, ITGAX, CLK1, CALD1, TTN, ZFHX3, SYNRG, ZC3H11A, ATF4, FOS, SLFN13, JUNB, CD69, COL1A1, ITGA1, CSRNP1, PNN, COL15A1, MYL9, ATF3, RBL2, MZT2B, RGPD6, SRSF7, ZFP36, BPTF, KLF10, C11orf96, DTHD1, EIF1, TAGLN, TLN1, SERTAD1, CCNL1, PAEP, DDX3X, DSTN, PPP1R15A, JUND, TNFRSF1A, TPM1, CITED2, IGFBP7, HBA2, RUNX3, ZC3H12A, NR4A1, TRA2B, PTPRC, RGCC, RPL13, ARAP2, MMP11, WFDC2, KLF6, RPS18, ANKRD36C, TXN, TUBB4B, TSC22D3, HBB, SFRP4, ID2, SPARC, DUSP2, TPM2, XCL1, IER5, BTG2, LUM, FOSB, XCL2, GOLGA4, PNRC1, CCL3, SON, CCL4, GADD45B, COL6A2, DCN, RAMP1, CD81, NPIPB4, RGS1, TNFAIP3, PRRC2C, HBA1, HNRNPA1L2, VPS13C, APOE, DUSP10, COL3A1, SRRM2, H3-3B, NR4A2, PTGDS

Column: mmc5.xlsx-Sheet1-Unnamed_7
Genes (50): TSC22D3, PIK3R1, DUSP2, IFI6, YPEL5, PRF1, LMNB1, AREG, RGS1, TENT5C, TIPARP, CEMIP2, PARP8, MAFF, SRGN, B2M, HLA-C, NFE2L2, JUNB, TUBA4A, KLRD1, HERPUD1, ZFP36, ELF1, GPR65, SDCBP, UBC, KLRC2, SPP1, ZNF331, FTL, PHLDA1, LAPTM4A, KLRC3, DDIT4, BTG1, CASP3, MAP3K8, SELENOK, SAMSN1, BTG2, SOCS1, ZFP36L2, STK17A, CMC1, NR4A2, H3-3B, PTPRC, HLA-A, APOE

Column: mmc6.xlsx-Sheet1-Table_S6_Gene_modules_of_macrophages
Genes (40): RPS6, RPL34, ABI3, RPL26, CLEC10A, HNRNPA1L2, RPL18A, PYCARD, RPL41, RPS14, RPS4X, RPL10, SLX1A, ALDOA, CD1D, FCER1A, RPS15A, LIMD2, RPL27A, PPA1, RPL13A, SLX1B, ARPC1B, PKIB, RPS24, RPL39, RPS19, RPS12, EIF3F, RPS27, MNDA, RPS18, RPLP1, PRELID1, RPL21, COX5A, ARPC2, SFRP4, RPL32, SUSD3

Column: mmc6.xlsx-Sheet1-Unnamed_1
Genes (20): MT1E, COL1A2, WFDC2, S100B, MT1H, ELF3, SCGB1D2, CLDN4, SLPI, TM4SF1, MT1F, SLC26A2, CLDN3, DEFB1, MT1M, SCGB2A1, MT1X, MT1G, SCGB1D4, RIMKLB

Column: mmc6.xlsx-Sheet1-Unnamed_2
Genes (19): PPP1R15A, TCP1, PRG2, ZFAND2A, MRPL18, PAGE4, DNAJB1, SERPINE2, CSH1, AOC1, TENT5A, BAG3, KRT8, IFRD1, CACYBP, CHORDC1, FN1, IER5, TRA2B

Column: mmc6.xlsx-Sheet1-Unnamed_3
Genes (17): S100A8, S100A12, LYZ, TIMP1, CD300E, AQP9, BCL2A1, TNFAIP6, FCN1, THBS1, SERPINB2, CXCL8, EREG, VCAN, TREM1, S100A9, IL1RN

Column: mmc6.xlsx-Sheet1-Unnamed_4
Genes (71): KLF6, B2M, GADD45B, STAB1, CCL4, HLA-DQA1, DUSP2, HLA-DPB1, JUND, SELENOP, HLA-DQA2, UBC, GPR34, MAF, LITAF, FOSB, A2M, CSF1R, TSC22D3, HLA-DMA, CD74, F13A1, FOLR2, CD14, ZFP36, HLA-DRA, IL1B, DAB2, CYBA, ATF3, CCL4L2, NFKBIA, EGR1, HLA-DQB1, C1QC, HLA-DPA1, SRGN, JUNB, LGMN, KLF2, CD83, NR4A3, IER2, TMEM176B, TPT1, HLA-A, RNASE1, DUSP1, OTUD1, MS4A4A, HLA-C, ITM2B, NR4A2, HLA-DRB1, TNFAIP3, CXCR4, YME1L1, GNLY, VSIG4, MRC1, GPR183, ARL4C, PPP1R15A, FOS, HLA-DMB, C1QA, SLC40A1, LCP2, C1QB, JUN, FCGRT

Column: mmc7.xlsx-Sheet1-Table_S7_Gene_modules_of_T_cells
Genes (57): CD40LG, S100A11, LTB, PSMB10, ARPC1B, FYB1, RPL41, CCL4, GSTK1, TMSB4X, HLA-DPA1, GMFG, HLA-DPB1, GZMH, CD74, RPL13A, ENO1, HLA-C, CXCR4, HCST, CD8B, S100A6, RPLP2, HLA-E, CCL4L2, CCL3, HLA-B, GZMK, GZMA, CCL5, CD52, CORO1B, CAPG, RPL27A, TMSB10, TRADD, B2M, RPS29, DDIT4, SOCS3, CKLF, LSP1, HLA-DQB1, S100A4, CTSW, GNLY, NKG7, HLA-DRA, SH3BGRL3, PLAAT4, RPS27, HLA-DRB1, ZNF683, HLA-A, CD8A, XCL2, IL32

Column: mmc7.xlsx-Sheet1-Unnamed_1
Genes (16): MACF1, CISH, SLFN12L, WFDC2, HBA1, H2AC18, NPIPB4, SFRP4, NPIPB5, EIF3CL, HBA2, ZC3H11A, HBB, LOC102724594, TMEM238, TXNIP

Column: mmc7.xlsx-Sheet1-Unnamed_2
Genes (18): TSPYL2, TMSB10, FTL, DNAJB1, PHLDA2, RPS26, TCP1, AOC1, ZFAND2A, TRA2B, HERPUD1, PRG2, IFNG, RGS2, CACYBP, FN1, TXNIP, TIMP3

Column: mmc7.xlsx-Sheet1-Unnamed_3
Genes (17): GNG2, EIF3J, METAP2, S100A10, ANKRD28, MYADM, ODC1, CRIP1, IDS, VIM, DUSP10, S100A11, PPP1CB, LMNA, SELENOT, BLOC1S2, DNAJC3

Column: mmc8.xlsx-Sheet1-Unnamed_5
Genes (32): MET, TGFB1, PDGFRB, CCL3, ITGA5, IL1B, SDC4, CXCL8, CCL5, IL6ST, CD44, CCL4, CXCL12, SPP1, IL6, CXCR3, ITGB2, ITGB1, DCN, ACKR2, ITGAV, THBD, IL2RA, TLR2, ICAM1, HMGB1, MIF, CXCL14, EGFR, LIF, CD4, CD74

Column: mmc8.xlsx-Sheet1-Unnamed_6
Genes (40): CCL5, CCL3, MFGE8, TGFBR3, IL1RAP, SPP1, ACKR1, CD44, EBI3, IL6ST, SDC2, CCL20, CAV1, CXCR4, ICAM1, LIFR, ITGAX, IL2RG, CD163, ITGAV, CCL4, TIMP3, SDC4, MIF, CXCR3, HMGB1, TGFB1, CD79A, ITGB1, CXCL12, ENG, MET, CCR1, TGFBR2, ITGB5, IL1R1, TGFBR1, SDC1, ITGB8, DCN

Column: mmc8.xlsx-Sheet1-Unnamed_13
Genes (9): IL6, HMGB1, LIFR, IL1A, TIMP1, CRYGC, SPP1, DCN, MIF

Column: mmc9.xlsx-Sheet1-Table_S9_Risk_genes_of_five_endometrium_disorders_and_cell-free_RNA_signatures_of_preeclampsia
Genes (185): XRCC4, KCNQ2, CYP2E1, IL18, TNFSF13B, ALOX15, CCL21, IFNG, IGFBP1, GSTA1, KIR3DS1, GSTP1, CYP1B1, EMX2, MTHFD1, SOD2, PTGDR, VEGFA, IL16, MEGF10, PTPN22, IL6, KIR2DS5, BNC2, LTA, CYP17A1, CTLA4, ACP1, STAT4, MTHFR, RBM43, AR, LIF, IL1A, AKT1, FSHR, AHRR, RND3, HSD17B6, ARID1A, PIK3CA, TIMP2, HLA-B, FAS, STAT6, BDNF, MDM4, XRCC3, CDH5, CD40, IL1B, MTRR, FN1, IL1R1, HOXA10, MMP2, MMP9, ERCC5, AMHR2, NFE2L3, IRF5, CHKA, CYP1A1, MTR, CYP2C19, TGFBR1, AHSG, WNT4, ACE, ESR1, TNFRSF10B, CPB2, TNFRSF1A, AHR, CCR5, FGFR2, MMP13, NOS3, KDR, IRS2, IL4, EGFR, CDKN2B, TLR4, TYK2, ID4, COMT, VDR, MPO, TNFRSF11B, BHMT2, BHMT, HSD17B3, IGFBP3, C3, IGF2, SERPINE1, HLA-C, FOXP3, GREB1, MMP12, HLA-DQB1, ARNT, NFKB1, CBS, CD19, HSD17B2, NAT1, FCRLA, IGF1, IL1RN, DRD2, CDH1, TNFRSF10A, TNFRSF1B, HLA-DQA1, IL10, HLA-A, COL18A1, PCYT1A, IL2RB, MMP3, APEX1, HLA-DRB1, GSTT1, ICAM1, CCL2, AGTR1, TNFSF10, MDM2, TNF, MUC4, HSD17B1, IL1R2, AKR1C3, MMP1, GSTM1, SLC6A4, FASLG, USP7, MUC2, CYP1A2, EPHX1, PDCD6, TACR1, NAT2, CDKN1A, CLOCK, ERCC2, HLA-DPB1, TRAF1, PTEN, BIRC5, RNF144B, CCL5, TCN1, LOXL4, VEZT, TRB, MMP7, DNMT3L, APOE, TGFB1, CDKN1B, ESR2, GALT, LHB, PPARG, C5, IGF1R, KRAS, BRAF, PTGS2, CHDH, CYP19A1, PEMT, FGF1, AMH, FCRL3, CETP, XRCC1, OGG1, PGR, DNMT3A, TP53

Column: mmc9.xlsx-Sheet1-Unnamed_1
Genes (23): BRK1, SMARCB1, HMX3, PSMC4, ESR1, PSMC3, TYROBP, VEZT, DDR1, PTGS2, CDC73, CDX2, HORMAD1, ZNF830, B3GALNT1, KLF5, EOMES, KIF11, FZD4, PRL, LIF, BMAL1, PCYT1A

Column: mmc9.xlsx-Sheet1-Unnamed_2
Genes (166): PCK1, PPARD, IL10, ENPP1, STRA6, NPC1, PROX1, CDKAL1, WFS1, CDKN2A, ADCY5, CYP27B1, GCK, NOS1AP, CFTR, MFN2, GRB14, ESR1, CYP2R1, GCKR, RNLS, PDX1, SREBF1, CDKN2B, RBP4, HNF1B, FABP5, TNF, GHRL, INSR, PUM3, FADS2, HKDC1, PTEN, ADAMTS9, PON1, NAMPT, TMEM18, FABP3, SH2B1, SERPINE1, ACE, MICA, AHSG, SLC2A4, SLC30A8, MC4R, CYP24A1, IDE, PDK1, TRPM6, OAS1, VPS26A, NOS3, NR3C1, PCSK1, APOA5, GSTP1, CARTPT, PPARA, DUSP9, HLA-DRB1, MAPK9, LEP, ADIPOQ, GIPR, MTNR1A, WWOX, GLIS3, SELENOP, SLC2A2, SOS1, KLF14, FTO, FAIM2, KCNB1, KCNQ1, PIK3R1, JAZF1, PLXND1, TP53, GIP, MIF, INS, FABP1, HECTD4, IL16, TCF7L2, RREB1, COBLL1, HHEX, MADD, BMAL1, CAPN10, GYS2, PAX4, MT-CO2, CRY2, HLA-DRB5, LGALS1, PTGS2, ADRB1, FADS1, G6PC2, HLA-G, PLCB1, LDLR, MTHFR, PNPLA3, HNF1A, HLA-DQB1, PAPPA, CAT, TLE1, MTNR1B, IL1B, HFE, PPARG, SRR, IRS1, NOS2, SERPINA12, ARHGEF11, IRS2, MMP9, ARAP1, MBL2, IGF2BP2, DLK1, RXRA, SLC6A4, MAF, PRLR, SSR1, FABP4, HLA-DQA1, KCNJ11, BMP7, HNF4A, CRK, IL18, ABCC8, SLC25A20, RXRG, NFE2L3, UTS2, DPP4, VEGFA, TAS2R9, IGF1, STK11, CXCL8, IGF2, LEPR, ADRA2A, PTPRD, VDR, IL6, UBE2E2, LPL, SLC27A4, ADRB3, CCL2, PPARGC1A, DIO2, SHBG

Column: mmc9.xlsx-Sheet1-Unnamed_3
Genes (89): CYP19A1, NOS3, KIR2DL1, KIR2DS3, HLA-DQA1, MT-ND6, KIR2DL2, HLA-DRB4, AR, PROS1, KIR2DS4, MTHFR, CTLA4, HFE, F8, HLA-DRB1, F12, ANXA5, FLT1, MBL2, KIR3DL2, VDR, APOE, KIR2DL3, TP53, HLA-DRB5, CYP1B1, VEGFA, F13A1, HMOX1, CPB2, PGR, MT-CYB, KIR2DL5A, KIR3DL3, HLA-G, CCR5, SYCP3, TNF, KIR3DS1, SERPINE1, SERPINC1, MT-ND4, TYMS, IL1B, LTA, APOB, ARNT, HBA1, IL6, HLA-C, PROZ, KIR2DL4, TGFB1, ITGB3, HLA-DQB1, ACE, PC, FGB, F5, IGF2, HLA-B, KIR2DS2, AGT, CYP17A1, IFNG, MT-ND1, IL10, HBE1, F2, SERPINA1, TCN1, MDM2, CYP1A2, MT-ND2, KIR3DL1, COL1A1, MT-CO3, ACHE, PROCR, IL4, F7, MICA, HLA-DRB3, KIR2DS5, ESR1, KIR2DS1, HLA-A, MT-CO2

Column: mmc9.xlsx-Sheet1-Unnamed_4
Genes (276): IL22RA1, VEGFA, DIO1, VEGFC, ICOS, HSPA1B, TAP1, CTLA4, IL27, DDAH1, CORIN, IL5, CYP27B1, GSTZ1, PON1, HLA-C, OXTR, IL1A, CXCL8, ACE, IL4, F11, FSHR, KIR2DL2, ANG, GPX4, AKR1C3, GCM1, ANXA5, IL1B, CNR1, LEP, TNFSF13B, MMP2, DRD1, ACVR2A, INHBB, APOA1, ST8SIA4, TGFA, IFNG, STC1, OLR1, TTN, CYP17A1, FN1, ERCC4, TH, APOE, SERPINA1, TNFRSF11A, PITX2, NLRP1, AGTR2, KIR2DL3, HSPA1L, ESR2, KIR2DL1, FLT1, NPY, THBS4, ABCB1, PDE1C, HLA-DRB1, LGALS13, PRCP, ICAM1, APOB, TLR4, CCR2, CYP2D6, KIR2DS1, CCR5, THBS1, GNB3, MDM2, FGF1, KIR3DL3, IGF1R, HLA-DQB1, IL33R, PTX3, ADRB3, AQP2, SPARC, IL6, KIR2DS3, CRP, MMP14, KIR3DS1, HLA-G, MMP7, SERPINE1, HSD17B3, EGF, PPARG, F3, UTS2, RNLS, KL, LEPR, FLT4, NQO1, CYBA, HIF1A, TBXAS1, PRSS8, KIR2DS5, TXNRD2, PGF, CYP11B2, IL4R, IL1RN, IL17F, TGFB1, NLRP3, VWF, TGFBR2, LPA, ACVR2B, GAS6, MIF, REN, SCNN1B, KIR2DL4, GSTT1, FTO, ENPP1, PTGER2, PAPPA, KIR2DL5A, KLRC2, ANGPT1, MMP3, ADM, KIR2DS2, HLA-DQA1, XPA, NR1H2, COL4A1, EDN1, PDGFB, CD14, VDR, CARD8, MCPH1, CLU, HBEGF, TLR9, TIMP2, PLA2G7, CBS, FASLG, IL3, TNFRSF11B, IFNGR1, RGS2, MPO, AGTR1, IGF2, COMT, ECE1, TLR5, TLR1, PLEKHG1, COL5A1, CD55, WNK1, LPL, MTHFR, SLC9A3, MBL2, ERAP2, CETP, HLA-DRB4, XRCC1, EPHX1, NOS2, IL2, IL17A, F2, NODAL, NR3C2, HLA-DPB1, LAMC1, NELFCD, IL22, GNRHR, ADIPOQ, CYP19A1, FCGR2B, LTA, MTRR, KDR, IKBKG, MMP11, FGF2, TLR2, PPIA, NOD2, TIMP1, TSHR, HLA-A, ATP2B1, CXCL12, ITGB3, TGFBR1, AR, GSTM1, NPPA, FOXP3, MMP10, HLA-B, TLR3, TAP2, FGB, MMP16, SOD2, IFNGR2, SELP, CD28, THBD, INSR, CXCR2, EPHX2, SULF1, TNF, IL12RB1, IGF1, IL5RA, ESR1, CPB2, PECAM1, AGT, IL10, MTR, MMP9, PTGS2, KIR3DL2, GSTP1, COL1A1, ENG, VAMP8, NAMPT, NPPB, RUNX3, TNFSF11, KIR2DS4, FAS, IL6R, HMOX1, NFKB1, CCL2, CDH13, ACOX2, F5, RIOX2, IL1R1, NOS3, LIPC, SULT1A1, COL4A2, SOD3, PIGF, CREBBP, KIR3DL1, CRHBP, SULT1A2, CFI, HLA-DPA1, MMP8, DROSHA, LHCGR, FANCG, MMP1, C3

Column: mmc9.xlsx-Sheet1-Unnamed_5
Genes (23): PRUNE1, BTG2, UBL4A, ASAP2, H2BC21, ZNF664, THYN1, GRAP2, TYMP, C1orf116, ELK3, PANX1, MICAL2, AP2A2, CLU, OPTN, MYL9, GCLC, APP, GFI1B, U2SURP, SCN1B, TGFBR1

Column: mmc10.xlsx-TableSX_stage_risk_genes-Table_S10_Disease_associated_stage-risk_genes_of_all_celltypes_in_all_four_stages
Genes (269): FCRLA, COL4A2, TNFRSF1A, OLR1, PGF, ABCB1, ADRB1, IL1B, HLA-G, BHMT2, ICAM1, PAPPA, HLA-C, TLE1, STAT6, APEX1, TAP1, GSTM1, HLA-DRB1, CDH13, NQO1, ENPP1, HSPA1B, IGF2, MT-ND2, CRK, CD40, MDM2, PRCP, HHEX, THBD, CAT, KIR2DL4, NLRP3, RUNX3, MT-ND6, DIO2, PPIA, HBEGF, FADS2, ANXA5, HLA-A, PTPN22, FABP4, FLT1, GCM1, CDH5, MT-ND4, KRAS, MMP7, STAT4, TCF7L2, STC1, OXTR, CDKN1A, FLT4, CTLA4, HSD17B1, FGF2, XPA, ID4, SULF1, PRLR, DLK1, OAS1, CDH1, IL16, TBXAS1, ADRA2A, KIR2DL3, TNFSF10, KDR, EPHX1, NAMPT, MAF, NPC1, MMP14, HLA-DPA1, IL6, ST8SIA4, RNF144B, CLU, PTGDR, PECAM1, LIF, ANGPT1, UTS2, VWF, TGFBR2, SULT1A1, CHKA, PLEKHG1, CXCL12, ICOS, IGF1, IRS2, USP7, SOD3, TGFB1, VEZT, LAMC1, HLA-DPB1, TNFRSF11B, DNMT3A, VAMP8, IL2RB, TNF, F5, RGS2, LDLR, TIMP1, FABP3, HLA-DQA1, THBS1, PSMC4, JAZF1, PGR, IL10, COL1A1, FADS1, TTN, TNFRSF10B, SOS1, PPARG, IL6R, IGFBP1, HLA-DRB5, CCL5, MTHFR, TCN1, IL18, NFE2L3, PIK3R1, HKDC1, NFKB1, SPARC, TXNRD2, TNFSF13B, ANG, ACE, HMOX1, GSTA1, SMARCB1, F3, GREB1, COL18A1, C3, TYMS, MT-CYB, GPX4, DUSP9, CD14, BMP7, FN1, AKT1, ATP2B1, HBA1, TYROBP, INSR, COBLL1, COMT, IRS1, CYP1B1, MMP2, PTX3, DPP4, PDCD6, SOD2, TLR4, MMP11, GAS6, IFNGR1, LEPR, MDM4, IL1R2, CD28, EOMES, STRA6, AHR, EGFR, MMP10, ADAMTS9, EPHX2, COL4A1, PLA2G7, IGFBP3, NLRP1, HLA-DQB1, PITX2, CREBBP, CYBA, PROCR, IGF1R, ADM, FABP5, TGFBR1, IFNG, PTGER2, CFI, SERPINE1, ACP1, PLCB1, PRL, PROX1, TRAF1, SSR1, IL33R, HLA-B, IL1R1, SLC6A4, EMX2, KIF11, LGALS1, FASLG, HSD17B2, GALT, ENG, RND3, F13A1, BRK1, COL5A1, CCL2, IFNGR2, APOA1, AKR1C3, LTA, MTR, GLIS3, PTGS2, ESR1, WNK1, CAPN10, MIF, HOXA10, TAP2, TIMP2, WNT4, KLRC2, IGF2BP2, SERPINA1, CD55, CDKN2A, ECE1, LGALS13, FCGR2B, MMP16, APOE, BIRC5, GSTP1, VEGFA, CNR1, REN, PRSS8, AR, NR3C1, TLR1, CCR5, PEMT, RREB1, ERAP2, CCL21, PTEN, AGTR1, CYP19A1, RBP4, EDN1, KIR2DL1, KLF5, HIF1A
